Source: Rummagene, which extracts columns of genes from supplementary tables. Genes are given as human symbols even where the study used another organism, and not in the table's order.

Genes (6): MMP11 CD82 DENND2B ST7 CRYBG1 SDCBP
Column: mmc4.xlsx-Content-Supplementary_Tables
Caption: Supplementary Tables

Paper: PMC9079687
